Paper: PMC9297641 (part 1 of 92)
Source: Rummagene, which extracts columns of genes from supplementary tables. Genes are given as human symbols even where the study used another organism, and not in the table's order.

Column: 12920_2022_1306_MOESM3_ESM.xlsx-GO_gene_sets_used_in_the_GSEA-Unnamed_2
Caption: Additional file 3. GO and KEGG gene sets used in the GSEA
Genes (1268): RAB32, ACOT2, MYO9A, COL8A2, RAMP1, ABCG8, CYP2J2, BNC1, ABAT, CFL1, CHMP4B, COX6B1, ABCC9, FSTL3, RRM2B, ALX3, ALS2, PADI4, CTSS, SOCS4, BBS12, GIPC1, SDHC, TCERG1, BBS9, ME3, AVIL, GUCA1A, DMXL2, CLDN16, ACTB, VPS33B, MOGAT1, CEL, COL4A4, OR52J3, GTF2H5, CCR7, DVL3, TIRAP, PRRT2, CFAP418, RNF157, USPL1, GRIN2B, ZAP70, CDK2, MFSD8, EME1, CETN2, FRS3, ATP2C1, TSPAN5, HMGN4, ADAMTS13, RDH12, DDX11, BUB1B, P2RY11, NDRG1, MAPRE2, SEMA3C, DYRK1A, ITGA6, SATB2, TREX1, APC, CAPN1, TOB2, IFITM3, LRPPRC, PSMD14, SLC37A4, RAD51C, DMPK, PDCD6IP, CHAD, FAF1, WFIKKN1, SOX4, XRCC4, HPGD, CDSN, PIK3C2A, MTHFS, COL11A1, LPIN2, SUPT16H, CDH11, PLXNC1, SPAG5, INSL5, ADORA1, PPP2R3B, MICA, PRDX4, NPC2, GLA, RANBP9, ABHD2, SCNN1A, NDUFS4, SLC4A1, GNLY, ALKBH2, CRH, YWHAQ, F7, EVC2, CNR1, HBS1L, HOXD13, NUDT6, TMED2, BCL11B, LMBR1, ARL3, LSM11, B3GALT6, CD24, PREB, LMNA, CD300A, CHUK, NQO1, VDR, VSIG4, MYL9, KRAS, CFL2, CIRBP, CRABP2, CDK5, NF2, PRMT5, ATP9A, CTH, C9orf72, CD160, RTN3, BCOR, SLC26A1, PSEN1, ZDHHC19, KRT18, TBL3, VANGL1, SLC12A6, FRG1, HSPD1, IL24, SNRPB, NEK1, CHI3L1, LILRB4, MAPK15, CCND1, SYNCRIP, SORBS1, ANP32B, CTNNB1, POLD3, DCTN2, PI16, TRAPPC2, SLC24A4, SLC30A9, AP1G1, TRPM6, SLC39A12, RAMP2, TRIM71, ZMYND11, CACNG3, SLC25A24, MTM1, ETFA, G3BP1, COL10A1, PHKA1, COPA, FGA, RGS19, SPG7, ETV2, PSMA8, CCL26, RAD50, COMMD1, CTRC, NR1H3, NR3C2, HPSE, WNT7A, CDK4, SLC2A1, BCAS2, GDF5, CDKL5, TDRD9, ST3GAL5, KIF23, COL7A1, AAAS, KIF22, TNNI2, GNAO1, CARM1, TTC21A, GP1BA, ERCC6, CD36, FKBP1B, AP1B1, APOBEC2, SCGN, C1QTNF1, PRF1, KRT6A, FXYD2, MYH11, MSH3, GNAT1, RASGRP1, WASF2, DIAPH3, ALPL, KCNK7, WWP2, RPS24, PRDX3, EPHA8, NDUFB8, CXCR6, DES, CYP1A1, COX6B2, CDH9, TNFAIP3, DHRS4, SLC44A1, NEK6, ARFGEF2, GRIA3, GNPTG, SLC35C1, MATR3, PDGFB, TMEM106B, ARPC3, RAMP3, GAS2L1, BSCL2, CISH, KLHL7, AGL, PARP3, COL2A1, TBK1, MPZ, CCDC63, NTRK2, PIAS3, FRAT1, ARL4A, LARP7, SLC29A3, USP20, KLF1, GJA5, NUTF2, PCGF3, NT5C2, PRNP, ACOT8, ANAPC1, FARS2, PHIP, ACTR3, NR3C1, TBC1D3G, ARFGEF1, TSPAN1, TNIK, RIPK3, CMKLR1, LMAN2, ABI1, SORBS3, DHX9, CRTAP, CDKN3, GNE, JRK, PTPRU, CHRM3, RAB35, MST1, ABCB4, JAK3, EHD1, IL7R, SLC2A6, EVC, LILRB2, TRIM32, DSG4, LRRC15, EGR3, ESRRB, SIRPB1, SCAMP2, MAPK14, GMPPA, PEMT, EGLN2, POPDC1, DUS4L, ZFPM1, LBR, MTMR11, MRPL28, RAB10, CTCF, MSX2, ATP7A, AKAP3, IFI30, CD52, FRS2, CPEB2, PDGFRL, OSBPL5, DPYD, BPNT1, HSPG2, CRISP3, ANAPC10, FGD4, CFDP1, MAN1A2, MAP3K2, UBE4B, RBBP8, PIGK, WDR4, NUDT5, POSTN, TWIST1, EXOSC8, TPCN2, ARL6IP5, CHD1, COX17, EIF4G1, ST3GAL6, MLH3, GABRB3, STAB1, NXF1, HSPB6, NISCH, KCNJ8, PTEN, CNR2, OTUD6B, ADM, TRPM4, SIM1, UBE2E3, PYCR2, PMM2, TRIB1, RBM7, TPP1, WTIP, OLFM1, GHSR, DNMT1, CALCOCO2, MID2, SLC19A2, SRCAP, MRAP, TRAK1, AGR2, METAP2, EGF, CRKL, GRIK2, IGFBP5, HBA1, ZFYVE27, HAX1, RNF41, USP16, IDUA, CCM2, SPTLC1, DFFA, CLCN2, CCT8, ARID5A, DYNC1H1, IL6ST, CHRNA4, IL12A, EGR2, ABCA1, WFS1, FBXW11, ENG, OR6B3, MESP2, ZNHIT1, STT3A, HCST, DLC1, SLC11A2, SEMA4D, PHGDH, AGTPBP1, FHL1, LAMA1, GPC6, A1BG, ZSWIM6, SPINT2, TNXB, SF3B4, CCR4, HEXIM1, ADD1, KIF20A, KEAP1, CREB1, SLC9A6, LDB3, CHRNA7, CTHRC1, CCR1, PQBP1, LYPLA1, CRY1, RNF113A, TIMM23, NFAT5, CREBBP, FZD10, RPIA, CLN8, LANCL1, LRP6, MPHOSPH6, RCHY1, RABL2B, AP2A1, PKD1L1, OCRL, CLDN19, HSF2BP, ADCYAP1, C1QL1, MEOX1, TK2, ABCD1, LCAT, MUC5B, ADARB1, ADRB2, CDC37, CHKA, CHGA, EREG, CDKN2B, SGCZ, SLC18A2, CD226, FASLG, GNB1, SPRY4, KIAA0586, SAE1, NDUFV2, BCL2L11, LAMB3, MYH3, IKBKG, GJC1, NES, RBM5, TOPBP1, MYH7, EGFR, ARV1, STXBP1, UGT2B11, ADAM10, TAF6L, RUNX2, HIPK3, HDAC6, KIF1C, SLC17A3, INPPL1, PRDM8, GATA1, LARP4, ARL4C, LRRC8A, AHCYL1, KIT, ATXN1, PARP1, DCTN1, ERCC8, ARIH2, MORF4L1, FEM1B, SLC25A25, ZNF618, DCC, SLC25A20, PRMT3, LAMA3, CYP27B1, FGF9, AGPAT1, ECM1, RBP7, ZNF644, DMD, ADH5, TOM1, CYP2R1, B2M, ACAT1, AUH, EPHX1, BCKDK, CDKN1B, VKORC1L1, F11, STAM2, RGS14, LILRB1, ALG3, RAPGEF3, ABCA4, NPHP3, KDELR1, MYH6, EPHA4, FGL2, NUDT4, EIF2AK2, CHSY1, AFG3L2, RPS15A, YAF2, ADRA1D, ERLIN2, KCNE3, EDAR, ARPC2, SERINC3, ARFRP1, DAB2, PPIH, RAC1, ALOXE3, REEP1, NMNAT1, CCT7, DEAF1, RASA4, RYR1, DNAJB6, PDE4D, SIRT1, SBDS, GSC, CTDSP2, ACAA2, PRKD3, TBX3, AKAP8, PROC, CLTC, DRD5, ACSL1, CTSZ, CYP4F8, CIITA, NUP50, PLA2G4B, ZIC2, SURF1, EBNA1BP2, CHAF1A, GNAS, COX7B, NAALAD2, KLB, FLCN, CD96, MPP7, CCR5, EXT2, MTPN, AEBP2, SMARCA4, CX3CR1, SS18L1, RBM10, NPM1, ATRX, PARK7, ARPC5, UBA2, BATF, EMG1, MME, RBCK1, CA5B, SNUPN, CYP11B2, RAB3GAP1, CTSK, COG5, ERGIC1, GDF7, ALDH7A1, VPS39, CACNA1A, PPP4R2, DUSP10, PABIR1, CORO2B, CHRNE, BCAP31, TSPAN32, TCIRG1, CLDN4, STAG1, CREB3, STK11, KHDRBS1, GNPAT, STAT6, OMA1, PDIA6, CRK, SMPDL3A, RTN4RL1, ITCH, NKX6-3, PIGN, B3GNT3, SDHB, MEF2B, RPL15, KIF7, DHODH, ADORA2A, STK38, SRA1, MECP2, CENPE, FANCB, PPARG, TBC1D24, COL1A1, UBAP1, NPHP1, NUBP2, DMC1, AP4B1, NET1, ABCA8, BLCAP, KLRG1, MEFV, MPHOSPH10, MRPS31, LILRA2, TSFM, GFI1, MERTK, SSX2IP, TMEM67, WDR5, SLC30A8, PRG4, GDF9, ST6GALNAC3, ADCY8, TBC1D20, MAPT, SPRY3, TOE1, GPHN, FARSB, OLIG2, WDR45, NUDT21, PDSS2, DCPS, KCNE1, POMT1, PDLIM5, PHB2, ANGPTL7, MMP9, JAK2, HSPB3, NPM3, STARD3, IRX2, PDE6H, AP3S2, VPS26B, RNASEH2A, PIGQ, ADCY2, HCCS, CTTN, SYCP2, DRD3, ATP6V1A, RPUSD1, POLQ, CIB1, GNA13, LIPC, FBLN5, MGLL, GRIN2A, AKT3, NECAP1, CEPT1, CBX3, FBXO32, KRT10, FOXE1, ACMSD, LRRC32, EDIL3, RRAGB, ATP6AP2, HESX1, POP7, FGF2, GATA5, PPCS, ERCC5, GNPDA1, CHEK2, DRAP1, COQ7, NLRP3, RUVBL2, GDF11, CFH, BTBD9, CPLX1, PEX6, FLNA, PDCD7, PWP1, APBB3, POU3F4, SLC7A7, SRRM1, EDN1, ADHFE1, SEC24B, TSC1, CSNK1A1, CST8, LYST, IL18BP, DENND4A, CHRNG, TOB1, DDX17, CES1, AP1M2, ENPP1, GATA3, DNAH17, PEX11B, SNF8, ADRA1A, MLX, FCRL3, UCN3, NFIX, PNKP, CTNS, CCT4, ABCA7, DLG4, INPP5E, ABHD12, SLC26A2, BASP1, HMG20B, MYO1B, IL2RB, SH2B1, TRIM38, WASF3, SLC25A13, LEFTY1, ADD2, NOD1, MUC12, DNAJA2, CYP2U1, CLEC3A, STUB1, TNIP1, MMP24, DAD1, CHD7, HMGA2, TRAIP, EMILIN1, CPS1, PGRMC1, MAN2B1, STAG2, TRAF7, YKT6, C19orf12, ABCB9, GADD45G, HCN4, NOVA2, PKHD1, PDPN, MLH1, MYBBP1A, TP53, ADAR, CDO1, GGT6, ESM1, NCOA2, PIK3CD, KIF3A, ZMPSTE24, MYOM3, FKRP, ADCY3, AGTR2, CCT2, BRAF, CSH1, SLC5A2, PADI2, DUSP14, RAPSN, DNM1L, KPNA6, FANCE, CAP1, BCR, ACAD9, PGM3, DUSP1, RAC3, SPRY2, INSR, TINF2, JPH3, YME1L1, LY96, MBOAT2, TRIM28, DDX3X, AMMECR1, CRX, ABCC4, B4GALT7, SOX18, CDK2AP2, NPM2, ACTG1, ATR, VPS13C, ERAL1, KCTD6, PTK2B, PTDSS1, PIGW, CTBP1, ALCAM, COL11A2, SLC27A4, PDHB, JAG1, PRKACG, CDK9, PLS3, ALOX5, RABEPK, MEGF8, HLA-DRB1, EPS8, CLCN7, EIF2S3, SH2D3C, DHH, USH1G, YAP1, TXNIP, ABL1, KCNJ10, EHMT2, TAF1L, ITGB3, AKR1B1, TNNT2, DPP3, VAMP1, NUS1, ACTR2, HUWE1, BAZ2A, KLF2, PAK4, SEC61B, TICAM1, TGFBR1, CENPA, SLC35B1, LZTR1, ITGA5, ACOT7, TUSC2, CTDP1, CAMKK2, SPTAN1, CATSPER1, TGIF1, ARMC5, PMF1, IL27, PDCD6, UST, RFFL, CDH15, FLOT1, PDCD10, PROCR, RDH10, RPL10, CIB2, CEBPB, PPIF, WDR35, ABI2, HLA-A, SDHA, PLA2G4E, CPSF4, KIF14, PDYN, IL6, MLLT11, NPFFR2, FOXC1, ANK1, ADAM8, INPP5F, GGA3, AIPL1, DECR1, MEN1, HLA-DMA, UBE3B, SAMD8, ATXN10, AKR1C4, PLCB4, LHFPL2, SIX5, ZNF274, CLDN3, NUP107, PTGES3, SIGLEC11, KCNMA1, DPM3, CSK, PPP2CA, PIGG, PFDN6, NBN, RLBP1, SEC24C, OPTN, CFTR, CDK6, SPRY1, ENO1, SCYL1, TOPORS, SNAPC5, GATM, CDKN2D, COL12A1, TMEM107, SLC25A17, TRDN, KCNMB2, CHM, CHAT, TRIM10, CEP250, ABCB6, TXNRD2, SQSTM1, IL1RAPL1, UROD, RPL35, SNRPE, ADH1B, PAICS, PROP1, PSAT1, SUB1, SLC5A8, CLIP2, SMC4, EDNRB, EIF1, LEO1, ABHD5, MBNL2, NIN, RC3H1, DSP, ACTR1A, SPAG1, BMPR1A, COG2, SPINK5, RPS6KA3, ATG7, CETP, SYNE1, CPLX2, TUBGCP3, NME6, FST, GLRX5, MED6, GJE1, GLI3, SEMA3A, PEX26, NOXA1, SLC12A7, HMGCL, CHMP2B, MAGEL2, HDAC5, C12orf57, TREH, VTI1B, C1S, IGF2BP1, GFPT1, ALDH18A1, ADCY1, SLC7A9, F2R, SOX30, CITED2, NODAL, AKAP9, PARP2, AP2M1, STAT4, POLR3F, COLEC11, FASN, NEBL, FGFR3, EXT1, SHH, EGR1, PDHX, DNAL4, CDH2, TSPYL1, CYSLTR1, SCN9A, NUP133, ADA, PMVK, GCLC, COX4I1, COL4A1, CHRNA2, CNP, DICER1, KIR2DS2, SLCO1B1, SLC31A1, DGCR8, RAD51AP1, MFAP5, INPP4A, CSNK1D, CUBN, LRP5, VANGL2, MAD2L2, GLMN, TMC1, CDKN1C, FARP1, AKR1A1, DCUN1D3, CNOT2, TCF4, CD28, DLAT, LRRK2, SCN1B, TGOLN2, IQGAP2, CDCA7, EFNB1, MCRS1, NAALADL1, TBCE, ABCC5, TGFB1, SRP54, CR2, NOG, RTTN, PRKAR1A, PKD1, TARDBP, PACSIN2, CR1, CORO1A, RCL1, FOXP1, FBLN1, CDKN2A, VCP, SLC33A2, BAZ1B, DYM, TXN2, STRAP, GPR156, UBR1, POLG, MITF, PLAA, CDKN1A, SF3A1, SDHD, CD247, PSME3, THBD, TNK2, WT1, UNC93B1, NMUR1, TGM1, ZFAND2B, MYOT, PGRMC2, GJB1, TPPP, ADAMTS16, PACS1, GRIN3B, TMEM106A, EBI3, PLEK, SYNE2, IRF6, CLIC2, PROCA1, BUB1, PNPT1, TCF23, SHANK3, RPGR, CHD3, AKT1, TRIM13, SMPD1, TANK, DHRS2, DGUOK, GALT, FBN1, ACADVL, TNNT1, PRPH, ZNF717, NEU3, LMOD1, BRF1, RPL10L, SLC27A5, ZBTB33, AASS, GALNS, GPNMB, CLPB, C5, RFT1, EZH2, ATXN3, VAV3, TRAP1, DHRS9, STAT1, FOXF1, NDUFA11, MTX2, DHX37, TSPAN2, CSPG4, KATNB1, HYOU1, TFG, PSIP1, CDH6, CYP7A1, MALT1, MUSK, WFDC2, CEBPA, STX6, POMT2, GALNT3, RIPK1, CDK7, CRB1, AFMID, ACTL6B, NUP160, CYP11A1, COXFA4, TLR6, CTSC, DCTD, CLN3, SPPL3, RNPS1, CTNNA1, P2RX2, RTP1, COQ5, MAEA

Column: 12920_2022_1306_MOESM3_ESM.xlsx-GO_gene_sets_used_in_the_GSEA-Unnamed_3
Caption: Additional file 3. GO and KEGG gene sets used in the GSEA
Genes (1794): GAS2L2, MLLT11, CNN2, ABCA1, AGPAT1, NMUR1, EGLN2, TGM1, CTH, MMP24, PARP2, SULF1, FBXW11, WTIP, POMT1, MC1R, TWIST1, OCRL, ITGB3, AMHR2, ABCD2, CKS1B, RBM10, CDK7, FGB, EDN1, AP3D1, FLNB, ALOX5AP, ARMC9, CYB5D2, HPGD, PHOSPHO1, TRAF7, LRRC38, GNPDA2, PDE4D, CHD3, LRRC15, KISS1R, TGFBI, LMOD1, ABHD5, WASF3, CYP2U1, FGF11, TBC1D20, REEP1, UBE4B, HMBS, ALDH18A1, CENPF, PIGK, ERLIN2, MAP4K5, ESRRB, COL4A2, HMGB3, PIAS3, CTHRC1, TTLL1, CRKL, ATXN3, SHOC2, PPP2R5D, TBC1D3G, MUC12, PSME3, GATM, CCL26, HMG20B, RASGRP2, SLC37A4, MFN2, DUS4L, TRIM28, CPLX1, GRIN3B, CDSN, EXOSC6, RANBP9, AKAP13, PAK3, RAC3, ADD1, GATA1, EIF4EBP1, SPIB, PRRT2, GNE, CAV3, DPAGT1, DLX3, NLRP3, TMEM98, FNDC5, NAB2, RLBP1, SLC25A20, PAPOLA, POLQ, HEY2, ATP9A, CHRNG, DEFB1, LBR, DDIT3, U2AF2, DCP2, ELOVL4, SOX4, LEO1, KIF7, DAND5, PTCRA, GPHN, UNC93B1, SYNE2, COX7B, TUBGCP2, RTN3, OLIG1, PANX1, DMD, HLA-B, TRIM6, ATP8A1, TNNT1, CDH2, STK4, MLX, FSTL3, OSBPL8, CPT1A, ANAPC10, GJC1, CR1, RAB18, CHD7, DDOST, DBI, SIX5, SATB2, AKR1A1, FASTKD2, METAP2, ARPC1B, TMEM106B, COL11A1, SYT9, INPP5E, INSL5, ARPC4, PRDM5, BUB1B, CNIH3, SGPP2, TPPP, CABP4, MOGAT1, AKAP3, MAD2L2, GRIN1, MEOX1, G6PD, NODAL, BRIP1, KIF3A, NLRP1, ERCC3, TERT, RALBP1, GUCA1A, RAD51AP1, E2F7, HEXIM1, GREM1, STOML2, NQO1, KEAP1, DSG4, RDH12, GLI3, AP2M1, KDELR2, TLR4, MPHOSPH10, DDX19B, CP, IL24, PNKP, CENPA, ERCC6, SLC12A7, CHN1, IFI30, CKAP4, PPIF, PACS2, COQ2, IDUA, NUS1, ERCC5, FBP1, MBTPS2, BCAS2, PGRMC2, CEACAM8, GCLC, ALG9, ADM, DHX37, RFXAP, ETV2, SLC25A17, TSPAN2, SAE1, SPIN1, GRN, ARL4A, VCP, LILRB2, NDRG1, FOXJ1, EPHX2, MRPS31, CDK9, MTMR14, RBM5, TREX1, RAMP2, PLOD2, TGIF1, TSFM, DLX2, SMPDL3A, FANCD2, SDHB, BRCA1, KATNB1, SUZ12, IRF6, FAH, CRK, DUSP19, WT1, COG2, SNUPN, DUSP6, CGA, AP4B1, SLC15A4, PRDM8, GP1BA, NCOA6, ASXL1, DUSP10, ATG7, SBF2, TRDN, ZBTB33, PDCD6IP, LIG1, DFFA, PEX10, TOPORS, HDAC6, NUDT4, ACSL1, NISCH, LAMA3, AGER, SEMA6C, GCDH, DNAH17, CAPN10, BBS12, ZSWIM6, IL7R, EPHA4, ALAD, TNFRSF21, CPN2, OLIG2, LIG4, NF2, UROD, KDR, PYHIN1, CPS1, SEC24B, IGFBP5, PRKRA, SFTPC, RGS14, EHMT1, RTN4RL1, BRD8, AKAP9, NET1, CORO2B, STAM2, TBL2, NEBL, SYNCRIP, ARMC5, STAG2, DHRS9, PPP1R15A, CPEB2, LRP5, PUM2, PRKAR1A, TPP1, CNN3, OTUD6B, FEM1B, CHKA, AMMECR1, PPP2R1A, TIMM23, ABCA8, ABI2, AP1B1, COX10, ACOT8, TXNRD2, BAP1, MGAT4B, NSD1, CD300LF, SOS1, ANAPC4, CRB2, ADRA1B, EGFLAM, DLG4, SLC25A15, ERP29, APOBEC2, PYCARD, P2RX3, CACNA1A, DRAP1, C19orf12, CD2BP2, OSBPL5, SMYD5, CMKLR1, CDKN1A, ACTR3, RAPGEF4, NCF2, SLC2A14, CRX, C1QTNF1, EXT1, DNAH1, DPYD, RNASEH2A, ACTB, STXBP4, GJE1, CTNNB1, TDRKH, ABCB6, MTHFD2, CRTAP, PPIE, MLH3, SRRM1, HAX1, CIITA, NAGS, CCR9, MYO9A, NOC2L, EDAR, LANCL1, USPL1, MAEA, PGLYRP2, DBT, VAMP1, RPP30, GRIN2A, MEN1, HDAC5, SKI, CYBB, RBMX, RNF113A, RAPSN, MS4A1, UCHL1, BTN2A2, CCR1, COL12A1, PCNA, CEP152, GFPT1, CHMP2B, E2F1, ADARB1, SLC43A2, USP22, GTF2H5, COL4A1, CNKSR1, ERGIC1, DOCK2, COPS5, TOMM40, GUCY2D, RDH10, CDH23, TXNIP, VWF, SLC39A4, SPTA1, ESCO1, AP2S1, PARP1, DEAF1, RP9, TMEM86B, COL8A2, CASP8, OSBPL7, PHTF1, RAB32, GPNMB, CDH6, CHRNE, CNKSR3, PDSS2, SERF2, SPG7, SH2D3A, SLC30A7, ZBTB20, SPRY4, PNCK, FGL2, PAXIP1, DGCR8, ADRA2B, ABT1, DDX11, APC, SLC24A4, UGT2B11, P2RY12, WFIKKN1, HEY1, GSC, DLG2, RPS4Y2, POLE, ADCY6, UST, YWHAQ, ARV1, ST6GALNAC4, HUWE1, MME, CCT7, CDK6, CTBP1, MATR3, DMPK, HLA-DQA1, GALM, FEN1, RPS15A, PLA2G4B, CD226, STMN2, FBLN1, ACTRT1, MEFV, TMEM67, ALG14, SLC2A1, DMRT2, CFL1, RAPGEF3, RAB3C, HMGN4, PARK7, PUSL1, SBDS, TESK2, PDCD10, DDX17, PCSK9, WFDC2, PIK3CD, KIF22, SUPT16H, MCC, IL12A, FST, SLC39A14, PEX5, SLC35B1, PHIP, VDR, CLDN4, LEFTY1, TRPM4, PLCL2, CXCR6, TCERG1, BAZ2A, DCLRE1C, AFMID, IFT54, CDC73, DUSP3, FES, MTMR2, EVI5L, AP1S1, BET1, LPIN2, ATF7, LILRA2, ALG13, DPEP1, PACS1, NUP107, ATP6AP2, NF1, CNGA3, LHX4, FAM3D, ABCA2, AP4S1, CUBN, CYB5R3, OPTN, DNAL4, DNASE1, PEMT, CARM1, FRAT1, BMPR1A, NUDT16, HMGCL, TBCE, CCT8, ADRB2, EGR1, PARP3, SIPA1L3, ABCA4, AGPAT2, DCT, PNPO, FBN2, GOT1, HACL2, MAPRE2, LARP4, CFH, RC3H1, PINK1, ADH4, PLS3, MAPT, ANP32B, MGAT2, BRF1, RPL35, NES, KIF2C, P4HB, ERCC4, EDA, SLC12A2, MYH7, NCOA2, HTRA4, CHRM3, RBM12, MUSK, TRIM13, RARB, MYBBP1A, MTHFS, VSIG4, CKB, NUDT17, CRY1, DPP3, SLC6A8, IGF2BP3, ANXA1, NDUFS4, GNB1, NME6, C1QTNF3, ABCC9, FOXC1, STAT1, AGL, GABARAPL1, EMILIN1, SORBS1, TXN2, NOG, HSPD1, CETN1, MAPK14, TIRAP, RYR2, TBX6, CEBPG, NUDT21, LTBP4, HAL, ADCY1, CACNG3, PMM2, COXFA4, ATXN1, CSF1R, DES, ZNF462, EME1, CLN3, TICAM1, MERTK, COL6A1, ADAMTS6, RTTN, ENO2, CPNE9, CCR7, STIL, HDAC4, SLC30A9, SLC13A5, COMMD1, CORO1A, ANK1, TRAF3IP2, PSMB8, DAG1, RNF41, PLP1, MMAA, MCOLN1, SOX8, EHD1, GPC3, PRICKLE1, FKRP, USP8, TRIM71, SLC40A1, PDE8B, ADAR, UBE2E3, MTM1, FAM107A, POLR3F, TNFSF13B, PI16, NUDT3, FCGR2B, EMD, GYPC, ALAS2, G6PC1, CHEK2, PABPN1, STOX1, DGCR6, ATP6V1A, ATR, ACTR1A, AIF1, ATXN10, CTSZ, COX6B1, STIM1, PWP1, COBLL1, TNK2, DUSP14, CDH15, ARID2, DDX5, SPAG1, RPL35A, TTN, ERCC8, SRCAP, CHAD, ENPP1, CLK1, SETX, EIF1B, KCNQ2, TRPV3, ACMSD, SLC25A10, CHEK1, GIPC1, SMG1, SPINT2, F12, FLNA, ADAMTS13, DVL3, FRY, COX5B, CEBPA, ADRB3, AGTR2, CNP, METTL6, NDN, GATA4, EIF1, FOXC2, TMOD4, SF3B4, CPT1C, DEFB104A, ADCYAP1, LRG1, LARP7, CDKN3, KHDRBS1, RAB31, DHRS2, EIF4E, SYNE1, LDB3, TMED2, CREBBP, FRZB, CNR1, CLCN2, ACOX1, SPRY1, CTSS, TNIP1, PDIA6, TSPAN32, FKBP1A, PDE7B, PTPRU, JAK3, ETFDH, IDH1, E2F3, EVC, CHST13, ABHD2, SSX2IP, HBA2, ADORA1, PLXNC1, CTSD, TANK, DBF4, UBE2C, RFXANK, PIGG, AKT3, TRDMT1, PEX6, TSC1, PRF1, MBOAT2, DYSF, BCKDHA, VPS13C, CENPE, CITED2, PPP2R2B, OLIG3, TGFBR1, SERINC3, AGR2, CDK2AP2, RIPK1, CDKN2B, INPP5F, ADD2, CLTC, SGCG, DNM2, EIF4A1, PROP1, GDAP1, CSH1, CIB2, GNA13, CTNS, TGOLN2, DCUN1D3, NPM3, WARS2, ADORA2A, SH2D3C, EREG, DNMT1, MAN1A2, SPTLC1, PRR4, SIM1, NOXA1, APOBEC3D, CLEC3A, CISH, FGF21, NDUFS7, PRKACB, SPON1, NEK10, PLD4, ERCC2, CDKN2A, ADCY3, SLC26A2, EMP2, DDX3X, HMGA2, MAT2A, CST8, MAB21L2, DDC, COL2A1, NUP35, SDHC, CNGB1, STAG3, NUBP2, CYP2E1, RCL1, CREB1, SLC27A4, HOXB1, WDR5, SNF8, FBXO32, TRIOBP, IRF5, CTDSP2, SOS2, INPPL1, KRT6C, ADRA2A, CD28, LYPLA1, TRIB1, CLN5, ACAD9, DIO3, FASLG, TRAP1, AKT2, FGF2, MEF2B, HRAS, DDX6, CRH, WDR1, SMC4, RNF157, MST1, HIBADH, TMIGD2, ZNF263, PRDX3, SF3A1, PKD2, RIPK4, PGAM2, ATRX, WDR81, DLX1, PAK4, AP1G1, OS9, HSPG2, SAT2, ZMPSTE24, CYP4A11, DCC, SDCCAG8, GRIK2, NRAS, SRA1, SURF1, ZFPM1, PRG4, GABRG2, ADCY8, HLA-DQB1, GPC6, STK25, LILRA1, DOCK11, GALT, INVS, CDO1, NEK7, DRD3, AHR, POP1, PROCA1, PIGN, DTX3L, USH1G, SLC4A1, YAF2, APOL2, ICOSLG, ARID5A, RUVBL2, STXBP1, EDNRB, NLGN1, PADI4, PRMT5, HSPB6, VANGL2, RPUSD1, PNPT1, GBA1, MVK, OLFM1, USP7, FOXF2, DLC1, PRPF8, SPAG5, LILRB1, NFIX, SDS, CHSY1, PKIG, IL2RG, SLC29A3, CHD2, SCN9A, FZD10, ZFYVE26, MCRS1, GADD45A, CCT2, UHMK1, SLAMF6, PRDM7, TUFM, IQGAP2, FANCE, MRPS30, EZH1, EDIL3, BCS1L, MYO1F, RPS6KA3, CDK5, YAP1, TBX21, CFI, FRS2, KCNQ1, HFM1, TGM7, FANCA, TRIM10, PTPN11, CPSF1, SLC19A2, PPARGC1B, KLF8, F8, LPIN1, FLOT1, RPS29, KLHDC8B, ABCC4, OPN1MW, TARDBP, STUB1, CTSL, B4GALT7, GNPDA1, ENG, ALDOA, SLC26A1, FGF1, PPP1R13L, ITCH, CHAT, SMAD3, HCN4, AAAS, ADRA1A, SMPD1, MPZ, IFT38, TINF2, PEX12, ARHGEF6, POMT2, PCGF3, CAMK2B, LMNA, PTPN22, EGF, ABL1, ARPC5, NR3C1, KIT, DMBT1, KRAS, UBR1, AGXT, ECM1, IQGAP3, DUSP18, SLC2A6, BTN3A3, SGK3, BAIAP2, RDH13, LMBR1, ME3, CCR4, AP3M1, GRIK5, ACAA2, PMVK, WNT10A, OCIAD2, ZDHHC19, RPL39L, HIPK3, TUSC2, BNC1, PKHD1, CRABP2, ABCC5, NR3C2, MYO1B, RET, ENO1, CD274, MBNL2, SIRT4, F2R, ARL6IP5, PSMD14, PLXND1, TOM1, AVIL, MICA, DYM, CHERP, ALOXE3, GJB1, DVL1, MRAP, EIF2AK2, ZAP70, ACTR2, EXTL3, RAMP3, PADI2, EFHC1, MDM2, GBP5, CDCA5, CDKN2D, FAS, CFTR, CS, SLC7A7, LRPPRC, NUPR1, NEK6, UBA2, DNM1L, DNMT3A, FLCN, TCIRG1, CYP2R1, SOCS4, RTN2, AIPL1, CDIPT, NPM1, GLMN, FAM20A, CCL27, NIN, NR1H3, ADHFE1, COMT, B3GALT6, SYCP2, SUGT1, OLFM4, PGM3, ABHD12, VAV3, CD46, TRIM22, ADD3, COX17, NOVA2, GPBAR1, OR52J3, PKD1L1, EXT2, CTDSPL, COL13A1, ADH5, TSPAN5, POLDIP2, AMOT, PQBP1, RETN, SLC34A3, CNTNAP2, CACNA2D4, VTI1B, FBLN5, DYNLL2, EIF2S1, GRB10, FKBP1B, LCAT, SEC63, CYP27B1, TOB1, PLCB4, PEX11B, TNNI2, COL11A2, CDC14C, DBN1, FXYD2, EGFR, POLA2, ARSA, FCN1, RAB10, GLA, DLD, MFSD8, DKK1, CDK2, JAG1, ABCB8, PHB2, CANT1, CFHR1, SLC39A11, PDYN, CCR6, DLAT, TRAPPC2, DTX1, BTBD9, CHUK, ETS1, NXF1, CETP, PRKD2, WDR45, HLA-DMB, CMTM5, DDB1, EBP, CYP51A1, SPTAN1, CSF2RA, CETN2, SAMD8, CFDP1, BAZ1B, CLCN7, TMED10, PAQR3, TFAP2A, LRRK2, SLCO1B1, ATP6V1E1, WFS1, CSPG4, RAB3GAP1, SLC10A2, GALK1, GLDN, RCC1, CPT2, ALDH16A1, SOX18, ARF1, BACE1, RAD51C, HSPH1, CRY2, KCTD1, MSTO1, NEDD4L, LIAS, BATF, WDR4, MTPN, E2F2, RGR, KLF2, NNT, MRPS27, DHX9, CDK3, EMG1, SQSTM1, CLPX, FARSB, DYRK1A, ADAM8, EBI3, SEC23B, COL4A4, CCBE1, ALPL, KCNK18, GABRB3, CD300A, FAM3C, GDF1, PREB, SUCLG1, PTDSS1, EFS, TAF1L, ARL4C, GABARAP, JRK, OR10J5, TKT, SEMA3C, SPTY2D1, SCN1B, OR5D14, OSBPL11, DPP9, CTNNA2, RPGR, ZNF358, SNRPE, UPRT, HBS1L, CYP1A2, GYG1, TOE1, SIRT1, SPRY3, BUB3, MAN2B1, TTC8, ARL13B, WASF2, WNT7A, CTNND1, CXCR4, B3GNT3, RRM2B, IL2RA, GANAB, ING2, DCTN2, DDX20, FGFR3, TCF4, GNLY, NIPBL, BCOR, FAF1, CLTA, IFITM5, CAP1, YKT6, COPS8, CR2, ANKRD13B, DCTN1, MYL9, KCNE3, RABEPK, CTNNA1, TUBB, TRAK1, PIGQ, CD55, TLK2, SLC17A3, DMXL2, MORF4L1, FHL2, FBLIM1, AP2A2, CTSC, SPINK5, CYSLTR1, SCGN, XRCC6, TIMM17B, SLC2A13, CNR2, PHGDH, EHMT2, POLR3C, CIB1, DHFR, CYP11A1, PIGW, TBC1D24, CYP27A1, NCSTN, SCRIB, LEP, PLK4, DTYMK, CST3, TACC3, RASGRP1, CLDN3, NAALADL1, ACTR1B, IGF1R, STAC3, POMC, MED12, ARPC2, BMPR2, GLB1, ACAT1, NBN, CPLX2, SLC31A2, CASK, TP53, CCT4, FOXE1, G3BP1, NPHP1, WDR3, ALOX12, EFTUD2, SFXN2, CIRBP, CD52, KCTD6, CHRNA3, SAMHD1, ATP8B1, CDKL5, CDC37, TLR6, COL4A3, ITGB4, TRIM32, POP7, UCN3, GDF11, CHRNA7, IL15, CEL, NFAT5, PSME4, RAB21, ETFA, CDH11, UNC13D, RAMP1, ABCD1, TPM3, IGSF11, GATA3, GGT6, ITGA6, FTSJ3, CRHBP, TK2, ATP6V1G3, JDP2, ALB, PAX8, ZNF341, SLC25A26, PDPN, FOXP1, OMA1, RBM7, LSM6, MPHOSPH6, NDP, FCRL3, ESR1, ANK3, TRIM9, AP1M2, NKX2-3, ALS2, PIGL, CLIP2, STON1, MAP3K2, SPPL3, ABCC2, HOXA5, QDPR, PPP2CA, TRAIP, SCAMP2, SLC25A24, PAICS, MTHFD1, CSH2, CHRNB1, ITGB1, SEC24C, NDUFA13, RAB35, CEBPB, SNRPB, IFIH1, PRMT3, MFAP5, GNAO1, CYP11B2, AFG3L2, TYROBP, COX15, ADCY2, MAP3K8, CTCF, ADK, PSEN1, KIF1C, ST6GALNAC2, DHCR24, USP16, TOPBP1, RBM14, CLCN3, CSNK1A1, NUP160, PPARG, NEU3, CREB3, CFL2, PDGFB, OR51A7, ACTL6B, CHD4, FBN1, PLA2G4E, HPSE, GRIN2B, WDR48, MMP14, COL1A1, TNFAIP3, TMEM127, COL1A2, PEX14, VPS37A, POU3F4, ARFGEF1, CEP250, CPEB3, STIP1, GPD1L, CST4, CX3CR1, GSTO2, CA5B, POLG, BCR, RBCK1, SLC26A8, POLR1C, CALCOCO2, WDR35, MYSM1, CLIC2, SCNN1A, FOS, CHM, CD160, POLG2, AP2B1, TMC2, PTK2B, MAPK8IP2, STX2, LILRB4, RPP40, TTBK2, IRAK3, SRP54, GALNT6, PIWIL4, PSMA1, SWAP70, YY1, MSX2, GNAS, TMC8, CLPB, CYBA, LMX1B, MMP21, RAB11FIP5, HESX1, DCPS, ADAMTS16, IL31RA, PTGES3, PHKA1, ATXN2L, CLCF1, INPP5B, RIPK3, GJA5, NPC2, MSH6, INSR, AHCYL1, F2RL1, CD24, SF3B1, C1S, HLA-A, DNAJA2, ADA, JAK2, SNRPN, PDHX, CD96, DHODH, ATF6, LEMD3, ABI1, NUTF2, ALG3, NUP88, AHSG, CDKN1C, SORBS3, SH3RF2, ISCA2, VPS33B, IL18BP, IQSEC2, NOD1, TOB2, IL1RAPL1, CDKN1B, SCML2, PROC, ABCA7, NEDD1, P2RY10, LHFPL2, KIF20A, SNW1, GHSR, FAM20C, SEMA4D, HCCS, RANBP6, CSK, IKBKG, CD36, EP300, ASAH1, BCL11B, RFFL, KCNMA1, SEC61B, RPL11, MTR, DUT, MALT1, DYNC1H1, STAMBP, NDUFA11, GRIA3, TRIP4, CHAF1A, CYB5A, PIK3AP1, ADH1B, AKR1B1, RUNX2, CRB1, CTDP1, ARIH2, SPO11, PGRMC1, CDH9, KCNMB2, MANBA, ZMYND11, USP19, CLN8, CSNK1E, EDN2, FCAR, IER5, GALNT2, ST3GAL6, TUBGCP3, SLU7, CCND1, ZNF41, IVNS1ABP, COX4I1, MYH11, TAF6L, FOXF1, DSP, AIFM1, UROS, DSC2, MYO3B, ALDH7A1, KDELR1, LAMB3, EXOSC8, TMEM107, NPM2, DMC1, NENF, PDCD7, AKR1C4, CDK4, CSNK2A1, SMO, CTSH, ZIC2, BCL2L11, IQSEC1, TBL3, TBX3, DHCR7, AP3S2, C9orf72, ARID1B, SLC35A1, NR0B1, SCAMP3, PDGFRB, DFFB, AKAP11, DAB2, IL6, DNAH5, PARD3B, SLC25A13, GAD1, POSTN, EGLN3, SGCZ, RABL2B, DDX41, PABIR1, SPRY2, WWC1, PDHB, NPHP3, MAOA, CHGA, AKAP8, STX6, KPTN, LYPLA2, PIK3C2A, RRAGB, PDE6H, ZNHIT1, PRMT7, CATSPER1, ZDHHC17, TNFRSF13C, SPTBN4, GAS2L1, ACSL3, DCX, GNB5, CTBP2, BLK, ACOT7, CCR5, GSN, GATA5, MRPL28, HDAC8, SEMA3A, NSUN2, BCKDK, FANCC, SLC9A6, VANGL1, CYP7A1, PKD1, CDCA7, XPOT, DNAJB6, CYP1A1, ATP7A, MAN1B1, FLT3LG, BCAP31, DNAJC19, CACNA1H, SDHD, ARFRP1, CD200R1, IFITM2, IQCB1, IGF2BP1, DRD4, CLTB, AASS, RPTN, HOXD13, KIF23, LSM11, BPNT1, TRIM2, DHRS4, HDLBP, CES1, FANCL, BASP1, PRDX4, POLD3, HIP1, TSPAN1, HBB, TDRD9, LYST, CSNK1D, NUP50, CLDN19, SAMD9, SLC27A5, EPHB2, ABCG8, ARFGEF2, CHI3L1, RRAGA, NPFFR2, TMC1, RASA4, ADAM10, PDLIM5, SAP18, DTNBP1, CHRNA4, STK11, CHRNA2, CHMP4B, GDF7, EGR2, SF3A3, RAD50, ACOT12, KIAA0586, AKT1, EEF1A2, GALNT3, SCYL1, STAG1, IFITM3, SH2B1, PDCD6, DEFB119
